Source: Rummagene, which extracts columns of genes from supplementary tables. Genes are given as human symbols even where the study used another organism, and not in the table's order.

Genes (6): IL10, IL16, IL2, IL6, TGFB1, TXLNA
Column: elife-67209-fig1-data1.xlsx-Fig_1C-1-TopoI; elife-67209-fig1-data1.xlsx-Fig1C-2-TopoI; elife-67209-fig1-data1.xlsx-Fig_1D-1-TopoI; elife-67209-fig1-data1.xlsx-Fig_1D-2-TopoI
Caption: Source file for frequencies and cytokine production ability of topo I-reactive B cells in systemic sclerosis (SSc) patients.This archive contains all data used for the quantitative analysis shown in Figure 1

Paper: PMC8639144
